Paper: PMC4405661
Gene lists read by software from the paper's tables and supplementary files (Rummagene). Names were converted to human gene symbols, whatever the organism studied; row order is not kept.

Column: v1.xml-Table_1-Gene
Genes (7): CXCR4 GAPDH KLF2 KLF4 PECAM1 KDR CDH5
